Gene lists read by software from the paper's tables and supplementary files (Rummagene). Names were converted to human gene symbols, whatever the organism studied; row order is not kept.

Genes (36): IRF4 ACKR1 FLT1 TPSAB1 NKG7 LYZ CD79A CNFN IL7R BATF WFDC2 IFI30 KRT16 KRT4 CXCR4 UBE2C DES KRT19 TFF3 COL17A1 DCN STMN1 RGS5 ACTG2 KRT6C CCL14 TPSB2 PTGDS KRT14 CCL5 RAMP2 S100A7 ACTA2 TNFRSF4 GZMB MS4A1
Column: cm9-138-2615-s001.xlsx-Table_S2-gene_pattern-Table_S2_Cell_type-specific_gene_expression_and_marker_classification

Genes (10): PI3 RNASE7 KLK5 KRT23 TINAGL1 GLRX IDO1 RPS10 LYPD2 BASP1
Column: cm9-138-2615-s001.xlsx-Table_S4-degs_Keratinocytes-Table_S4_Differentially_expressed_genes_of_HPV_Proliferating_Keratinocytes; cm9-138-2615-s001.xlsx-Table_S4-degs_Keratinocytes-Unnamed_7

Paper: PMC12537201
